Paper: PMC13675923
Gene lists read by software from the paper's tables and supplementary files (Rummagene). Names were converted to human gene symbols, whatever the organism studied; row order is not kept.

Column: mmc1.pdf-0-PanDCs; mmc2.pdf-7-PanDCs
Genes (18): CD70 ICOSLG CXCL1 CD40 IL12A IL18 CD80 IL15 CCR2 CD86 IL12B TNFRSF8 MICA LAG3 CD274 MICB CCL2 CXCL2

Column: mmc1.pdf-9-CpGA; mmc2.pdf-16-CpGA
Genes (7): TNFRSF18 ICOS KLRC1 NCR3 KLRK1 KLRC2 TNFRSF4
